Gene lists read by software from the paper's tables and supplementary files (Rummagene). Names were converted to human gene symbols, whatever the organism studied; row order is not kept.

Genes (31): AMOTL1, BCR, BTRC, CNOT12, EPB41L2, FMNL1, GAB1, GAB2, GAB3, INPP5D, INPPL1, IRS2, JAK2, LETM2, LYN, MAPK1, MAPK3, MAPK7, PEAK1, PIK3CA, PIK3CB, PIN1, PTPN18, RAB35, RHEX, SH2D2A, SHC1, SPRY1, STAT3, UBE2F, VAV1
Column: supp_jem.20130624_JEM_20130624_sm.pdf-0-EPO_EPOR_target
Caption: Supplemental Material

Genes (28): AFDN, ANXA2, ATP2B4, BTRC, CBL, CD2AP, DOK1, GAB1, HBS1L, INPP5D, INPPL1, IRS2, JAK2, MINK1, MPRIP, MYH10, PIK3R1, PKP4, PLCG1, PTPN11, RAVER1, RFFL, RHEX, SLC12A6, SLC7A6, SNX9, SPRY2, UBASH3B
Column: supp_jem.20130624_JEM_20130624_sm.pdf-1-EPO_EPOR_target
Caption: Supplemental Material

Paper: PMC4144737
